Source: Rummagene, which extracts columns of genes from supplementary tables. Genes are given as human symbols even where the study used another organism, and not in the table's order.

Genes (16): ACVR1 BCL2 C1GALT1 CAMK2A CAND1 CCKBR CDC25B CSF1 DNMT1 HLA-C HLA-G NR1I2 PTEN ROCK1 RPS6KA5 WNT10B
Column: 1476-4598-12-43.nxml--Targets
Caption: various phenotypes depending on the availability of a certain population of mRNA targets [49]. MiR-**1**  Targets of miR-148/152 family in various tissues/cellsPXRDNMT1CAND1Bcl-2p27HLA-CACVR1HLA-GWNT10BPTENMSK1CDC25BROCK1CCKBRCCK2RCCKBR?*DNMT-1C1GALT1IGF-IR, IRS1DNMT1?, MLL?HLA-G?CaMKIIalphaCSF-1DNMT1, Rictor

Genes (14): ACVR1 BCL2 C1GALT1 CAND1 CCKBR CDC25B DNMT1 HLA-C HLA-G NR1I2 PTEN ROCK1 RPS6KA5 WNT10B
Column: 1476-4598-12-43.pdf-5-Targets

Paper: PMC3671164
